Paper: PMC7794523
Gene lists read by software from the paper's tables and supplementary files (Rummagene). Names were converted to human gene symbols, whatever the organism studied; row order is not kept.

Column: 42003_2020_1584_MOESM21_ESM.xlsx-Data_17-Unnamed_2
Caption: synaptic transmission, nervous system development, and synapse assembly (Fig. 8c, e and Supplementary Data **18**)  Supplementary Data 18
Genes (56): ABCC8, ACSL6, ADAM11, ADAMTS8, ADCY1, AMIGO1, ARK2C, ATAD3A, BMPER, CD47, CLSTN3, COL26A1, DOC2A, DOK6, DSCAM, EML6, EVI5L, FGF13, FGF9, GNG4, GPR137C, GRIA4, GRID2IP, GRM2, GRM7, HDAC5, HECW1, HOMER2, IRGQ, KCNB2, LETM2, LGI2, MFN1, MTHFSD, MYEF2, NELL1, NR4A3, NRXN1, NTNG1, OSBPL6, OVGP1, PAK3, PIP5KL1, RHBDL1, RPH3A, SHC3, SMS, SRRM4, SYNGR3, TENM3, TRIB2, TRIM66, UNC80, VWC2, XYLT2, YPEL4

Column: 42003_2020_1584_MOESM19_ESM.xlsx-Data_15-Unnamed_2
Caption: of 71 genes that were upregulated in both mouse and human AD (Supplementary Data **16**)  Supplementary Data 16
Genes (71): ADIPOR2, AGFG2, AJUBA, AK3, ALOX5AP, APOD, B2M, C5AR1, CAP1, CARHSP1, CD163, CDC14A, CEBPA, CLDN11, CLIC1, CTSZ, DEGS1, DNALI1, FKBP5, GALNT15, GPX1, GRN, HK3, HVCN1, ID3, IFI35, IFITM3, IGSF11, IRAK3, ITPK1, LGALS3, LGALS3BP, LGALS9, NRROS, NUPR1, NXN, OSMR, PARP14, PARP9, PHYHD1, PLD4, PLIN4, PPP1R1A, PRDX6, PSD4, PSMB8, PTTG1IP, RAB29, RARRES2, RHOJ, RHOU, RIGI, RPL19, SAMD9L, SASH3, SERPINE1, SERPING1, SH3BGRL3, SLC1A5, SLC35A5, SLC43A3, SLC4A11, SP110, SPG21, TFCP2L1, TICAM1, TOR3A, TRIM25, TSC22D4, UBE2L6, ZFAND4

Column: 42003_2020_1584_MOESM4_ESM.docx-0-Kinase
Caption: Results of behavioral tests confirmed that CP2-treated APP/PS**1**  Supplementary Data 1
Genes (184): ABL1, AKT1, AKT2, AKT3, ALK, AXL, BLK, BMX, BRAF, BRSK1, BRSK2, BTK, CAMK1D, CAMK2A, CAMK2B, CAMK2D, CAMK2G, CAMK4, CDK1, CDK2, CDK5, CDK7, CHEK1, CHEK2, CLK1, CLK2, CLK3, CLK4, CSF1R, CSK, DAPK1, DAPK3, DCLK2, DDR1, DDR2, DYRK1A, DYRK1B, DYRK2, DYRK3, DYRK4, EGFR, EIF2AK3, FER, FES, FGFR1, FGFR2, FGFR4, FGR, FLT1, FLT4, FRK, FYN, GRK6, GRK7, HASPIN, HCK, HIPK1, HIPK2, HIPK3, HIPK4, IGF1R, INSR, INSRR, IRAK1, IRAK4, ITK, JAK1, JAK2, JAK3, KDR, KIT, LATS1, LATS2, LCK, LTK, MAP2K1, MAP2K2, MAP2K3, MAP4K2, MAP4K4, MAP4K5, MAPK1, MAPK10, MAPK3, MAPK8, MAPK9, MAPKAPK3, MAPKAPK5, MARK1, MARK3, MARK4, MELK, MERTK, MET, MINK1, MKNK1, MKNK2, MST1, MST1R, MTOR, MUSK, NDRG1, NEK1, NEK2, NEK6, NEK7, NEK9, NTRK1, NTRK2, NTRK3, NUAK1, PAK1, PAK2, PAK3, PAK4, PAK5, PAK6, PASK, PDK1, PIM2, PIM3, PKN1, PKN2, PLK1, PLK3, PLK4, PRKACA, PRKACB, PRKCZ, PRKD1, PRKD2, PRKD3, PRKG1, PRKX, PTK2, PTK2B, PTK6, RAF1, RET, RIPK2, ROCK1, ROCK2, ROS1, RPS6KA1, RPS6KA2, RPS6KA3, RPS6KA4, RPS6KA5, RPS6KA6, RPS6KB2, SGK1, SGK2, SGK3, SIK2, SLK, SPHK1, SPHK2, SRC, SRMS, SRPK1, SRPK2, SRPK3, STK10, STK16, STK24, STK25, STK26, STK3, STK38L, SYK, TAOK2, TAOK3, TBK1, TEC, TEK, TNIK, TNK2, TSSK1B, TSSK2, TTK, TXK, TYK2, TYRO3, ZAP70

Column: 42003_2020_1584_MOESM17_ESM.xlsx-Data_13-Supplementary_Data_14_List_of_518_up-regulated_DEGs_in_NTG_vs_APP_PS1_mice_matching_to_down-regulated_genes_identified_in_the_female_AMP-AD_cohort; 42003_2020_1584_MOESM17_ESM.xlsx-Data_13-Unnamed_1
Caption: were generated across three large scale but distinct human postmortem brain studies collected from 21**14**  Supplementary Data 14
Genes (518): ABCA1, ABCC4, ABCC9, ABCD1, ABHD4, ABI3, ACVRL1, ADAMTSL3, ADD3, ADIPOR2, ADNP, ADORA3, AEBP1, AGFG2, AHNAK, AJUBA, AK3, ALOX5AP, ANKFY1, ANO6, ANP32B, ANTXR1, ANXA3, ANXA5, APOD, AQP4, ARAP1, ARHGAP17, ARHGAP29, ARHGAP31, ARPC1B, ASAP3, ASXL2, ATF1, ATL3, ATOH8, ATP10D, AVEN, AXL, B2M, BACH1, BAZ1A, BCL2, BEND7, BGN, BHLHE41, BMP2K, BMP6, BMP7, BNIP2, BROX, BST2, C3AR1, C4A, C4B, C5AR1, CAP1, CAPG, CAPN2, CARHSP1, CASP6, CD109, CD14, CD151, CD163, CD2AP, CD34, CD37, CD44, CD63, CD74, CD84, CDC14A, CEBPA, CEP135, CERS2, CFH, CLDN11, CLIC1, CLU, CMTM3, CMTM6, CNN2, CNN3, COL27A1, CORO1B, COTL1, CP, CPNE3, CRB2, CREB3L2, CRTAP, CRYBG3, CSF1, CSF1R, CSF3R, CTDSP1, CTNNA1, CTSC, CTSD, CTSS, CTSZ, CTTNBP2NL, CXCL16, CXCR4, CYBB, CYBRD1, CYP20A1, DAP, DBI, DDR1, DDR2, DEGS1, DHRS3, DNAJC13, DNALI1, DNMBP, DNPEP, DOCK11, DOCK2, DOCK7, DOCK8, DOK1, DTX3L, EHD2, EHMT1, EIF4EBP1, ELF1, ELK3, ELOVL1, EMILIN1, EMP1, EMP3, EPHX1, ERBB2, ERG, ESAM, EVI2B, FAM167A, FAM20C, FBXO32, FCER1G, FCGRT, FCHSD2, FDFT1, FES, FGFRL1, FKBP5, FLI1, FLNA, FMNL3, FNIP2, FOXC1, FURIN, GALM, GALNT15, GALNT6, GBP2, GEM, GFAP, GFPT2, GIMAP1, GIMAP8, GJA4, GLTP, GNG5, GNS, GPER1, GPR34, GPSM3, GPX1, GRAMD1C, GRN, GSDMD, GSN, HAUS6, HAVCR2, HCLS1, HELZ2, HEY2, HGF, HHEX, HIF1A, HK2, HK3, HMOX1, HPS3, HPS4, HRH3, HSPA12B, HVCN1, ICAM1, ID1, ID3, IER3, IFI35, IFIH1, IFIT2, IFIT3, IFITM2, IFITM3, IFNGR1, IGF2R, IGFBP5, IGFBP7, IGSF11, IGSF6, IKZF1, IL13RA1, IL17RA, IL6ST, INPP5D, INPPL1, IP6K3, IQGAP1, IRAK3, IRF5, ISLR, ISYNA1, ITGA5, ITGA6, ITGAX, ITGB1, ITGB2, ITGB4, ITGB5, ITIH5, ITPK1, ITPRIPL2, JAK2, KCNJ2, KCTD11, KLF6, LAIR1, LAMB2, LAMC1, LAMP1, LAMP2, LAPTM5, LAT2, LAYN, LCP1, LCP2, LDLR, LGALS3, LGALS3BP, LGALS9, LIPA, LMAN1, LMO2, LPAR6, LRP10, LRP5, LSM10, LSM14A, LTBR, LYL1, LYN, MAN2A1, MAP2K3, MAPKAPK2, MBNL1, MCL1, MDFIC, METTL9, MFAP3L, MFNG, MITF, MMP2, MOB1A, MOB3A, MOB3C, MSH6, MSN, MYC, MYD88, MYH9, MYO1C, MYO1E, MYOF, NAGLU, NBEAL2, NCOA3, NCOA6, NEO1, NES, NFAM1, NFATC3, NFE2L2, NFKB1, NFKB2, NMB, NOP14, NOS3, NOTCH3, NOTCH4, NPC1, NPC2, NRROS, NUPR1, NXN, OLFML3, OSBPL11, OSMR, P2RX7, P4HB, PAK2, PALLD, PARP10, PARP14, PARP4, PARP9, PATL1, PAWR, PBXIP1, PCED1A, PDLIM4, PDPN, PEAR1, PECAM1, PFKFB3, PHYHD1, PI16, PICALM, PIEZO1, PIEZO2, PIK3AP1, PIK3R5, PKN1, PKN3, PLAGL2, PLAUR, PLCE1, PLCG2, PLD4, PLEK, PLIN2, PLIN4, PLP2, PLSCR1, PLXDC2, PLXNB2, PMEPA1, PML, PMP22, PODXL, PPP1R18, PPP1R1A, PRCP, PRDX6, PRELP, PROS1, PRPF8, PSD4, PSMB8, PTAFR, PTBP1, PTCHD1, PTGES, PTGS1, PTPN6, PTPRC, PTTG1IP, PYGL, PYROXD2, RAB29, RAB32, RAB3IL1, RARRES2, RASAL3, RASGRP3, RBPMS, RCBTB2, REEP4, RELA, RENBP, RGCC, RGL1, RHBDF2, RHOA, RHOC, RHOG, RHOJ, RHOU, RIGI, RIN2, RNF135, RPL19, RPS11, RRBP1, S100A11, S100A4, S100A6, S1PR3, SALL1, SALL3, SAMD9L, SAMHD1, SASH3, SCAMP2, SDC2, SELPLG, SERPINE1, SERPING1, SF3B1, SFRP1, SGCE, SGK1, SGMS1, SGPL1, SH3BGRL3, SH3GLB1, SIN3A, SIPA1, SIRT2, SLC1A5, SLC2A1, SLC35A5, SLC37A2, SLC43A3, SLC44A1, SLC4A11, SLC52A3, SLC7A1, SLC7A7, SLCO2B1, SMAD2, SMOC1, SNAP23, SOCS6, SORBS1, SOWAHC, SP110, SPATA13, SPG21, SPI1, SPPL2A, SPSB2, SQLE, SRGN, SSC5D, STAT3, STK10, STOM, STON1, STT3A, SUN2, SURF4, SYK, SYNGR2, TAB2, TAF3, TAGLN2, TAP1, TBC1D2B, TBC1D5, TBX3, TBXAS1, TCIRG1, TDRD7, TEAD3, TEP1, TFCP2L1, TFPI, TGFB1, TGFBI, TGFBR2, TGIF1, TGM2, TICAM1, TIMELESS, TLN1, TLR2, TLR4, TMCO4, TMED10, TMEM119, TMEM123, TMEM140, TMEM176A, TMEM176B, TMEM184B, TMEM43, TNFAIP3, TNFRSF1A, TNIP2, TNS1, TOR3A, TOR4A, TRAM1, TRAM2, TREM2, TRIM21, TRIM25, TRIM47, TRIM56, TRIP12, TSC22D4, TSPAN14, TSPO, TXNRD1, TYROBP, UBE2L6, UBR5, UNC93B1, USP53, VAMP3, VASP, VAT1, VIM, VPS54, WASF2, WDR81, WTAP, ZC3HAV1, ZFAND4, ZMPSTE24, ZNFX1

Column: 42003_2020_1584_MOESM15_ESM.xlsx-Data_11-Unnamed_1
Caption: 11, we identified 294 mouse DEGs that matched the human gene set (Supplementary Data **12**)  Supplementary Data 12
Genes (292): AARS2, ABCC8, ACBD4, ACSL6, ACTR1B, ADAM11, ADAMTS8, ADAP1, ADCK1, ADCY1, ALDH5A1, AMIGO1, ANAPC10, ANKS3, AP3M2, APBA1, ARF5, ARHGDIG, ARK2C, ARL15, ARMC1, ATAD3A, ATP1B1, ATP2A2, ATXN7L3B, BABAM1, BCL2L2, BDNF, BEGAIN, BEX1, BEX4, BMPER, BRSK1, CALM3, CBLN4, CBX6, CCAR2, CCDC184, CD47, CDH12, CDK16, CHL1, CHTF18, CLEC2L, CLSTN3, COL26A1, COX11, COX4I1, COXFA4, CPLX1, CRYM, CTH, CYCS, DAB1, DAP3, DCTN2, DDN, DIO2, DIRAS1, DLAT, DOC2A, DOC2B, DOK6, DPH7, DPYSL4, DSCAM, DUSP4, ELAVL4, EML6, ENDOV, ENOPH1, ENSA, ENTPD6, EPHA3, EPS15, EVI5L, FAM131A, FAM163B, FAM174A, FBXO27, FBXO9, FGF13, FGF9, FLYWCH2, FNDC4, FNDC5, FXYD7, GABRA1, GABRA5, GALNT9, GLT8D2, GMPS, GNG4, GPM6A, GPR137C, GRIA1, GRIA4, GRID2IP, GRIN2A, GRM2, GRM7, GSKIP, HABP4, HAPLN1, HCN1, HDAC5, HDAC8, HDAC9, HECW1, HGSNAT, HOMER2, HOOK3, HOPX, HR, HYCC2, ICA1L, IL1RAP, INPP5B, IQCC, IQSEC3, IRGQ, JPH1, KCNAB2, KCNB2, KCNIP3, KCNK3, KIFC2, KLHL22, LETM2, LGI2, LUZP2, LYNX1, LYRM7, LYSMD4, MAPK9, MCEE, MDH1, MFN1, MICU3, MMP24, MPC2, MPP3, MPPED1, MRPS12, MRPS27, MTHFSD, MYEF2, MZT1, NAP1L3, NCALD, NDFIP1, NDUFA11, NDUFAF5, NDUFB2, NDUFB8, NDUFC2, NDUFS7, NEFL, NELL1, NEUROD6, NFU1, NMNAT2, NPDC1, NR4A3, NREP, NRN1, NRXN1, NSF, NT5DC3, NT5M, NTNG1, NUDT19, NUDT21, NUDT22, OCIAD1, OSBPL6, OVGP1, OXCT1, PACSIN1, PAK3, PAM, PDHB, PFAS, PFDN6, PFKM, PGM2L1, PIGQ, PIP5KL1, PITPNA, PKD2L1, PLCH2, PMM1, PNCK, PNKD, POMGNT1, POP1, PPFIA2, PPIL2, PPM1H, PPP1R14C, PPP2CA, PPP5C, PRKRIP1, PRPF40B, PSMG3, PYCR2, RAB27B, RAB3GAP1, RABEPK, RAD51C, RASGRF1, RASL10A, RBFOX2, RCN2, RELL2, RHBDL1, RHOT2, RPH3A, RPS6KL1, RSPRY1, RUNDC3A, SBK1, SCG2, SCOC, SCRN3, SHC3, SHF, SKIC8, SKIDA1, SLC38A9, SLC39A3, SLC44A5, SMIM7, SMS, SNAPC5, SNCB, SPIRE2, SPRED3, SPRY4, SRRM4, SST, ST3GAL3, ST6GALNAC5, STMN3, STOML1, STPG1, STXBP5L, SUDS3, SYNGR3, SYT7, TATDN3, TBC1D9, TDG, TECPR1, TENM3, TIMM17A, TMEM260, TMEM59L, TOLLIP, TOMM40, TRHDE, TRIB2, TRIM66, TRMT1, TSPAN7, TSPAN9, TSPYL1, TSPYL5, TTC9, TUBB2A, UBE2E3, UBE2M, UBLCP1, UGCG, UNC80, UQCC1, UQCRC1, VGF, VILL, VSNL1, VWC2, WDR13, XTBD1, XYLT1, XYLT2, YJEFN3, YPEL4, YTHDC2, ZFR2, ZNG1A, ZNHIT3, ZWINT
